Source: Rummagene, which extracts columns of genes from supplementary tables. Genes are given as human symbols even where the study used another organism, and not in the table's order.

Genes (197): GDF15 CCN1 CFD TCEAL2 LOC102724428 H4C16 SLC2A14 MCL1 CCL8 EVI2B CSRNP1 JUNB RGS1 CAVIN2 OR52W1 SERPINE1 CLMP DUSP8 PRELID1 PIM1 MAFK DUSP2 MXD3 NPIPB5 UQCC2 C10orf62 IL1B MYADM FOSB TREX2 RAB26 TNFSF10 H4C4 PLAC9 KLF9 SMC3 CFI ITPRIP TNFSF9 WEE1 PPP1R15A PRADC1 NDRG1 JUN CCDC144A TMEM125 CEBPA SEBOX ATF3 EGR2 CLDN24 HMGN5 MTARC1 NUCB2 TFPI CXCL3 KLF4 TPP1 UGT2B28 LRRC19 NFKBIZ DKK3 UGCG BTG2 SSB DUSP5 MNT CXCL2 GADD45B RHOD ABHD14A C11orf96 SLC10A1 IER2 HSP90AA1 FOXF1 EMX2 H4C3 NR4A2 RASD1 FTL GJA1 TMEM119 H3C1 KLF10 SLC2A3 NFIL3 TMC1 NFKBID PDE4B SOX9 TRIB1 RPL35 ADAMTS4 PDK4 THBD CISH H3C6 EGR3 C5AR1 SDF2L1 DNAJB9 CD69 RETREG1 H4C2 SURF1 PTP4A1 NR4A3 QRFP SOCS3 WSCD1 HES1 SVEP1 CYP26B1 TAMALIN H4C15 ZFP36 NAMPT TEF VMP1 JUND FOS GEM BHLHE40 MT-ATP8 VCAM1 BCL3 ZFP36L1 REC114 SLC38A2 NRARP ZFAND5 CA8 GOLGA4 H4C14 CD55 KLF6 ZC3H12A RCAN1 ZFP36L2 GADD45A GINS2 MAFF RPSA SLC25A25 H4C8 HABP2 REL HSPA1A PLK3 DUSP1 DUSP6 CENPX TMOD4 CCL3 UFSP1 SLC20A1 RPL9 HNRNPA2B1 PIM3 NR0B2 OSM PLAUR RAC3 RGS16 HEATR9 IFRD1 SAMD5 HSPB9 HSPA1B ZNF331 CCNL1 PPDPF ELF3 PTGS2 CNNM1 TMEM216 CXCR4 H1-1 PRPH2 IRS2 HBEGF OLFML3 NR4A1 INKA1 SERINC1 SIK1 EGR1 MSMO1 NME7 PDE10A ARID4A RHOB RPL32 FOSL2 CCL4L2 RGS2
Column: IRNF_A_2577849_SM1708.xlsx-Table_S5-Supplementary_Table_5_Differentially_expressed_genes_between_early_DKD_patients_and_controls_n_390_DEGs

Genes (185): C2orf92 PCYOX1L RESF1 CA2 CDKN1B ACTR5 TSKS TDRKH GPR162 TMEM107 STAT1 ATP9B CLIP2 TRMO HIVEP1 HLA-A EFHD2 ASF1B PMS2 TMEM119 SGK1 CFAP119 NFKBIE LIPA SRPK1 MX2 DCBLD2 POMZP3 ZNF197 TRIM4 THEM4 CACNA2D3 YIF1B TMEM80 BIN1 GAL3ST4 ZNF397 LST1 RFC4 IKZF3 UBE2L6 ADAM19 MROH6 FARP2 SESN1 NMT2 NTNG2 CDKN1A PLA2G4B HOXA9 NTAQ1 GOLPH3L NET1 CTSG MPHOSPH6 ISCU HRAS RCL1 ST6GALNAC1 LRP1 DAP SYNM CHST11 TSPYL5 RINT1 MGRN1 CFLAR STK11 DEF6 TDRD9 TFAM ATP5MK PAK1 RBIS PLCG1 SEMA4D CLEC9A RPS26 CCDC146 SPINT2 HLA-C LSM4 TTC27 ZNF696 JADE1 KIAA1191 ZNF85 ADGRA3 BLM PTDSS2 SCCPDH TRIM58 VPS53 UBE2D1 NID1 KNSTRN PJA2 LAPTM4B GSDMA ILRUN ME3 CYBB WDR86 MAPKAPK3 SMIM14 IFI44L RAI14 ITGAX SHROOM1 TIAM1 TG AK9 ISOC1 LSM7 H2BC5 SEMA3A HK1 WBP2 SNX16 AGAP3 SP140L METTL13 PELI2 PPP1R14A ZNF362 BIN3 NICN1 ST3GAL4 POGLUT1 GZMB SLC26A8 CDO1 SAMD9L GABBR1 MAK TPP1 CBX6 CAPN12 NPIPB2 RFX2 DTX2 GMIP XAF1 TRAPPC14 SIGLEC14 NRCAM DRAM1 TMCC3 TC2N WDR48 MAPK8IP1 CD84 EIF2AK1 ADPGK CYBA IL4R STX2 CNN3 WFS1 SYTL2 CDC42EP2 GBP1 RNF13 IER5 FAM174A ARF3 MED16 G3BP2 PPT1 CBR3 NFE2 ZKSCAN1 CREB5 NT5DC3 GMDS ITGB3BP INVS CTLA4 KIAA0930 IL12RB1 CLEC4C RHNO1 AFAP1 MSLN PSMB10
Column: IRNF_A_2577849_SM1708.xlsx-Table_S6-Unnamed_3

Genes (146): MSL1 CDC42EP4 VNN2 PRX MCM8 BBS10 PDE8B SIRAL2 CHD7 ERMP1 DOK4 INKA1 EIF3D CD22 H3-3B MEF2A IL16 SPSB1 ZNF85 PIGP SLC27A1 SYNGR1 NPIPB4 CCDC3 CTC1 CAMK2D SECISBP2 ELMO1 CCM2 DOP1B POFUT3 KLRC2 APP MTSS1 EML3 BASP1 PLEKHA1 HERPUD1 EPSTI1 OSCAR TRPM4 WDR19 NLRP6 GPAT3 FSCN1 SSH3 MYO1G TEF PDZD8 ST3GAL4 ZFAND5 INPP4B RPL12 MYBPH GABBR1 GMPR SPRYD4 RCHY1 CST3 HEY1 MASTL BORA PIP5K1B STX3 NT5C2 DRC8 RPAP1 SCP2 TOX OAF HSPA5 HLA-DOA WDR59 ZNF415 CLDN5 IFIT1B PNPLA8 KCNQ5 PMS2 AGAP4 CLCN7 PIGM PLAU RBP7 C10orf105 TNPO2 CMPK1 PRCP ECHDC2 LRFN2 CSNK1E DDX56 MGRN1 ALDH2 TMOD1 NUP42 ADGRD1 RPL28 TRAF3IP3 SPACA6 CD320 ENO3 INTS4 NUAK2 TBC1D14 NLRP3 MSH2 SLAMF1 TFIP11 ERO1A POLR1E RFC5 THEM6 TMEM171 SLC41A3 VSTM1 SYNM CAND2 STXBP5 PDCD1 H1-2 XYLT1 CASP9 ITGB3BP SPATA6 FN1 COL6A1 ZYG11B ZNF480 NDUFA7 PTPRM CD83 RNF24 SLC25A24 MAP3K2 NEO1 TOR1A PTBP2 ADCK2 LAX1 AMT KCTD10 ARHGEF17 GOLPH3 FHOD1 RANBP10
Column: IRNF_A_2577849_SM1708.xlsx-Table_S7-Unnamed_3

Genes (10): CREB5 FN1 CA2 XAF1 CDKN1B VNN2 TSPYL5 IFI44L ALDH2 SYTL2
Column: IRNF_A_2577849_SM1708.xlsx-Table_S8-Unnamed_11; IRNF_A_2577849_SM1708.xlsx-Table_S9-Unnamed_3; IRNF_A_2577849_SM1708.xlsx-Table_S10-Unnamed_3; IRNF_A_2577849_SM1708.xlsx-Table_S11-Unnamed_3; IRNF_A_2577849_SM1708.xlsx-Table_S12-Unnamed_2

Paper: PMC12573553 (part 2 of 2)
